Paper: PMC12094748
Source: Rummagene, which extracts columns of genes from supplementary tables. Genes are given as human symbols even where the study used another organism, and not in the table's order.

Column: pone.0324529.s001.pdf-0-Gene
Genes (22): AHSG ALB AMBP APOA1 APOA4 APOD AZGP1 B2M C3 GM2A HP HPX IGK IGL ITIH4 KNG1 KRT1 ORM1 PTGDS RBP4 SERPINA1 SERPINA3

Column: pone.0324529.s001.pdf-1-ECM1
Genes (27): A1BG AFM APOA2 CA1 CD14 CDH13 CTSC DEFA3 EGF EPO FGA GC GSN HSPG2 KRT10 MASP2 ORM2 PI16 PIGR PROCR RNASE2 S100A8 SERPINC1 SERPINF1 SERPING1 TPP1 TTR
